Paper: PMC11180094
Gene lists read by software from the paper's tables and supplementary files (Rummagene). Names were converted to human gene symbols, whatever the organism studied; row order is not kept.

Column: 41598_2024_Article_64909.nxml-Table_2-Gene; 41598_2024_64909_MOESM3_ESM.docx-0-Degree_quantity
Genes (11): ALB, CBS, DPP4, HMOX1, LCN2, MAPK1, MAPK8, PARP1, PPARA, PPARG, SRC

Column: 41598_2024_Article_64909.nxml-Table_3-Title
Genes (6): ALB, CBS, LCN2, MAPK8, PARP1, PPARG

Column: 41598_2024_Article_64909.nxml-Table_3-Compound
Genes (10): ALB, CBS, HMOX1, LCN2, MAPK1, MAPK8, PARP1, PPARA, PPARG, SRC
